Paper: PMC11655061 (part 2 of 2)
Gene lists read by software from the paper's tables and supplementary files (Rummagene). Names were converted to human gene symbols, whatever the organism studied; row order is not kept.

Column: elife-87369-supp4.xlsx-Sheet1-Unnamed_1
Genes (185): A1BG, ABCB6, ACTR1A, ACTR2, ADH4, AGRN, AHNAK, ALAD, ALDH1A1, ALPL, ANG, ANKAR, ANPEP, APMAP, APOC4, ASPM, ATP2A2, ATP5F1B, ATP5PB, ATRN, BAIAP2, BNC2, C10orf90, C20orf96, C5, CAND1, CANX, CAST, CC2D2B, CCT2, CCT4, CCT8, CD151, CD36, CD44, CD55, CD59, CEP120, CFHR3, CFP, CHMP4B, COG5, COLEC11, CORO1C, CPA4, CPN1, CRP, CRTAC1, CTSA, DDI2, DKC1, DLD, DPP4, DSC1, DSC3, DSG1, EDEM3, EEF2, EMC4, ENDOD1, ENO1, EPB41, ESYT1, F10, FABP1, FAM114A2, FGL1, FHOD1, FLOT1, FLOT2, FMNL1, GGH, GLTP, GNAI2, GNB2, GNG5, GP1BA, GPX3, GTF3C1, GYPA, H4C1, HBA2, HPR, HSD17B4, HSP90B1, HSPA4, HSPB1, HSPG2, HTRA1, IDH2, IFITM3, IFNL1, ILK, IQGAP2, ITGB1, ITGB2, KDM5A, KEL, KLK7, KMT2A, KPNB1, KPRP, KRT13, KRT23, KRT4, KRT76, L1TD1, LASP1, LCN1, LDHA, LGALS1, LGALS7, LOC102724971, MAPRE2, ME1, MFGE8, MME, MPO, MSL1, MYL12A, NAPA, NPM1, OBSCN, OR5M8, PCCA, PCSK9, PDCD6IP, PFKL, PFN1, PIEZO1, PIP4K2A, PLSCR1, PNPLA8, PPBP, PPIB, PPP2R1A, PRSS56, PSMA1, PSMA5, PSMB6, PSMD2, PTGS1, PTPN23, PTPN6, PZP, RAB10, RAB7A, RAB8A, RALB, RHOG, RTN4, S100A14, S100A16, SAA2, SCIN, SCUBE2, SERPINA12, SERPINB4, SH3BP4, SH3RF2, SKP1, SLC29A1, SLC2A1, SOD1, SPAG1, SPTA1, STX7, STXBP1, STXBP2, SYCE1, SYNE1, TIGD4, TPM4, TPP2, TRIM29, TSKU, UBE2NL, UBE2O, VIM, WDR1, YWHAG, YWHAH, ZGRF1, ZNF292, ZSWIM9

Column: elife-87369-supp5.xlsx-List_of_Unique_EV_Proteins-Unnamed_1
Genes (1584): A1BG, A2M, A2ML1, ABCA1, ABCB6, ABCC4, ABCC5, ACADVL, ACAT2, ACE, ACHE, ACLY, ACO2, ACTBL2, ACTG1, ACTG2, ACTN1, ACTN4, ACTR1A, ACTR2, ACTR3, ADAM10, ADAMTS12, ADAMTS5, ADAMTSL2, ADAMTSL4, ADARB1, ADD1, ADD2, ADH1B, ADH4, ADH5, ADIPOQ, ADIRF, ADSL, ADSS1, AFM, AGR3, AGRN, AGT, AHCY, AHNAK, AHNAK2, AHSG, AHSP, AIF1, AIF1L, AK1, AKAP8, AKAP9, ALAD, ALB, ALDH16A1, ALDH1A1, ALDH1A3, ALDH1L1, ALDH3A1, ALDH3A2, ALDH7A1, ALDH9A1, ALDOA, ALDOB, ALDOC, ALOX12B, ALPK2, ALPL, ALPP, AMBP, AMN1, AMY1A, ANG, ANGPTL3, ANGPTL6, ANGPTL8, ANK1, ANKAR, ANKRD11, ANPEP, ANTXR2, ANXA1, ANXA2, ANXA3, ANXA6, ANXA7, AP2A1, AP2B1, AP2M1, APCS, APEH, APMAP, APOA1, APOA2, APOA4, APOA5, APOB, APOC1, APOC2, APOC3, APOC4, APOD, APOE, APOF, APOH, APOL1, APOM, AQP1, AQP6, ARF3, ARF4, ARG1, ARGLU1, ARHGAP24, ARHGDIA, ARHGDIB, ARHGEF10L, ARHGEF12, ARHGEF2, ARHGEF7, ARHGEF9, ARL6IP5, ARPC1B, ARPC2, ARPC3, ARPC4, ARPC5, ARRB1, ARRDC1, ASAH1, ASGR2, ASPM, ASPN, ASPRV1, ATAD2, ATIC, ATL3, ATOH1, ATP13A1, ATP1A1, ATP2A2, ATP2A3, ATP2B2, ATP2B4, ATP5F1A, ATP5F1B, ATP5F1C, ATP5F1D, ATP5MG, ATP5PB, ATP5PD, ATP6AP2, ATP6V1A, ATP6V1B2, ATP7A, ATRN, AZGP1, B2M, B3GNT5, B4GALT1, BAIAP2, BAIAP2L1, BANF1, BASP1, BCAM, BCAP31, BCHE, BCR, BEND3, BIN2, BLMH, BLVRB, BNC2, BNIP5, BPGM, BPIFA1, BPIFB1, BRIP1, BRK1, BROX, BSG, BSN, BST1, BTD, BZW1, C10orf90, C12orf75, C16orf46, C18orf63, C19orf47, C1QA, C1QB, C1QC, C1R, C1RL, C1S, C1orf56, C2, C20orf96, C21orf58, C2CD2L, C3, C4A, C4B, C4BPA, C4BPB, C5, C5AR1, C5orf24, C5orf46, C6, C7, C8A, C8B, C8G, C9, CA1, CA2, CA4, CAB39, CACNA1C, CADPS2, CALD1, CALM1, CALML3, CALML5, CALR, CALR3, CAMP, CAND1, CANX, CAP1, CAPG, CAPN1, CAPN5, CAPNS1, CAPSL, CAPZA1, CAPZB, CARD14, CARD9, CASP14, CAST, CAT, CATSPERD, CAVIN2, CBR1, CBX6, CC2D2B, CCDC13, CCDC175, CCDC191, CCDC197, CCDC81, CCL18, CCL27, CCL5, CCT2, CCT3, CCT4, CCT5, CCT6A, CCT7, CCT8, CD14, CD151, CD177, CD2, CD209, CD27, CD34, CD36, CD37, CD38, CD40, CD44, CD46, CD47, CD53, CD55, CD59, CD5L, CD63, CD82, CD8A, CD9, CD99, CDC16, CDC37, CDC42, CDH1, CDH11, CDH13, CDH5, CDHR2, CDSN, CEACAM5, CEACAM8, CENPE, CEP120, CEP290, CETP, CFAP20DC, CFAP53, CFB, CFD, CFH, CFHR1, CFHR2, CFHR3, CFHR4, CFHR5, CFI, CFL1, CFP, CHGA, CHIA, CHMP1B, CHMP2B, CHMP3, CHMP4B, CHMP6, CHRDL1, CHST9, CIB1, CILK1, CISD2, CKAP4, CKM, CKMT2, CLC, CLDN5, CLEC1B, CLEC3B, CLIC1, CLIC4, CLNS1A, CLPS, CLTA, CLTC, CLU, CMTM5, CMTM6, CNDP1, CNN2, CNP, COG5, COL12A1, COL18A1, COL1A2, COL6A3, COLEC10, COLEC11, COMP, COPS2, COPS4, COPS5, CORO1A, CORO1C, COTL1, COX4I1, COX5A, COX7A2, COX7C, CP, CPA1, CPA4, CPB2, CPE, CPED1, CPLANE1, CPM, CPN1, CPN2, CPOX, CPS1, CPT1A, CRABP2, CRB2, CRIP1, CRIP2, CRISP3, CROCC, CRP, CRTAC1, CS, CSRP1, CST3, CST6, CSTA, CSTB, CTSA, CTSB, CTSD, CTSG, CTSH, CTSV, CTTN, CUL3, CUL4B, CUZD1, CXCL12, CXCR1, CYB5B, CYB5R3, CYBB, CYBRD1, CYFIP1, CYP2B6, CYRIB, CYTH2, DAAM1, DBN1, DBNL, DBT, DCD, DCN, DCTN2, DCXR, DDAH2, DDB1, DDI2, DDN, DDX3X, DDX5, DEFA3, DENND4A, DENND5B, DERA, DESI1, DHX38, DIDO1, DKC1, DLD, DLST, DMBT1, DMKN, DMTN, DNAH14, DNAH3, DNAH5, DNAH8, DNAH9, DNAJA2, DNAJB9, DNAJC1, DNAJC3, DNAJC9, DNASE2, DNM1, DNM2, DNMT1, DNPEP, DPP4, DRAP1, DRC2, DSC1, DSC2, DSC3, DSG1, DSG2, DSG3, DSN1, DSP, DSTN, DYNC1H1, DYNLL1, DYSF, EAPP, ECE1, ECH1, ECM1, EDEM3, EEF1A1, EEF1D, EEF1G, EEF2, EFEMP1, EHD1, EHD3, EHD4, EIF4A1, EIF4EBP3, EIF4H, EIF5A2, ELOA2, EMC4, EMCN, EMILIN1, ENDOD1, ENO1, ENO3, ENPP7, EP400, EPB41, EPB41L2, EPB42, EPS8, EPS8L1, EPS8L2, EPS8L3, ERMAP, ERMN, ERP44, ESAM, ESYT1, EVPL, EZR, F10, F11, F11R, F12, F13A1, F13B, F2, F5, F7, F8, F9, FABP1, FABP4, FABP5, FAM114A2, FAM171A1, FASN, FBF1, FBL, FBLN1, FCAR, FCER1G, FCGBP, FCGR3A, FCHSD1, FCN2, FCN3, FCRL3, FDPS, FECH, FERMT1, FERMT3, FETUB, FGA, FGB, FGG, FGL1, FGR, FH, FHL1, FHOD1, FILIP1, FIS1, FKBPL, FLG, FLG2, FLNA, FLNB, FLNC, FLOT1, FLOT2, FMNL1, FN1, FOLR2, FREM3, FRYL, FSCN1, FTH1, G6PD, GABARAPL2, GAL, GANAB, GAPDH, GAPVD1, GBA1, GC, GCSAML, GDA, GDF10, GDI2, GGCT, GGH, GHRL, GLIPR2, GLOD4, GLTP, GLTPD2, GLUL, GM2A, GMPR, GNA13, GNAI2, GNAI3, GNAQ, GNAS, GNAZ, GNB1, GNB2, GNB4, GNG11, GNG12, GNG2, GNG5, GNPTG, GOLGA3, GOT1L1, GP1BA, GP1BB, GP2, GP5, GP9, GPD1, GPD2, GPI, GPLD1, GPRC5A, GPRC5C, GPS1, GPSM3, GPX1, GPX3, GRB2, GSDMA, GSN, GSR, GSS, GSTO1, GSTP1, GTF3A, GTF3C1, GYPA, GYPC, H1-0, H1-2, H2BC3, H3-3A, H4C1, H6PD, HABP2, HADH, HADHA, HADHB, HAGH, HAL, HAUS6, HBA2, HBB, HBD, HBE1, HBG1, HBG2, HCLS1, HEATR5A, HEG1, HES5, HGFAC, HIBADH, HK1, HLA-A, HLA-B, HLA-C, HLA-DRA, HLA-DRB1, HLA-DRB5, HLCS, HMGA1, HMGCS2, HNRNPA2B1, HNRNPD, HNRNPH1, HNRNPK, HNRNPM, HNRNPR, HNRNPUL2, HP, HPR, HPS3, HPSE, HPX, HRG, HRNR, HSD17B12, HSD17B4, HSP90AA1, HSP90AB1, HSP90B1, HSPA1A, HSPA4, HSPA5, HSPA8, HSPA9, HSPB1, HSPD1, HSPE1, HSPG2, HTATSF1, HTR3C, HTRA1, HTRA2, ICAM1, ICAM2, ICAM3, IDE, IDH1, IDH2, IFITM3, IFNL1, IGF2, IGFALS, IGFBP2, IGFBP3, IGFN1, IGLL1, IL1RN, IL21, IL36G, IL36RN, IL37, ILK, IMMT, INCA1, INCENP, INF2, ING2, INHBC, INHBE, INPP1, IPO5, IQGAP1, IQGAP2, IST1, ITGA2, ITGA2B, ITGA6, ITGAL, ITGAM, ITGB1, ITGB2, ITGB3, ITIH1, ITIH2, ITIH3, ITIH4, ITIH6, ITLN1, ITPR1, ITPR2, ITPRID1, IVL, JAM3, JCHAIN, JPH4, JUP, KCNG1, KDM4C, KDM5A, KEL, KIAA0753, KIAA0825, KIAA1671, KIAA1958, KIF13B, KIF15, KIF16B, KLK11, KLK14, KLK4, KLK5, KLK7, KLKB1, KMT2A, KNG1, KPLCE, KPNA4, KPNB1, KPRP, KRAS, KRT1, KRT10, KRT12, KRT13, KRT14, KRT15, KRT16, KRT17, KRT18, KRT19, KRT2, KRT20, KRT23, KRT25, KRT27, KRT3, KRT34, KRT36, KRT4, KRT5, KRT6A, KRT6B, KRT71, KRT72, KRT75, KRT76, KRT77, KRT78, KRT79, KRT8, KRT80, KRT81, KRT85, KRT9, L1CAM, L1TD1, LACRT, LAMB4, LAMP1, LAMP2, LAMTOR1, LASP1, LBP, LCAT, LCE2B, LCE3C, LCN1, LCP1, LDHA, LDHB, LEP, LGALS1, LGALS3BP, LGALS7, LILRB2, LIMS1, LINS1, LIPC, LIPG, LMAN2, LMNA, LNPK, LNX2, LOC102724197, LOC102724971, LOC400499, LOXL1, LPA, LPGAT1, LPL, LRG1, LRRC59, LRRIQ1, LRTM3, LSM10, LSP1, LSR, LTB4R, LTBP1, LTF, LTN1, LUM, LUZP4, LYN, LYVE1, LYZ, M6PR, MACF1, MAN1A1, MAOB, MAP2K4, MAP2K7, MAP9, MAPRE2, MARCKS, MARCKSL1, MASP1, MASP2, MAST4, MB, MBL2, MCTS1, MCU, MDH1, MDH2, ME1, ME2, MED16, MERTK, MFGE8, MGAT1, MGP, MGST1, MICAL3, MKI67, MLNR, MME, MMP19, MMP3, MMP9, MMRN1, MMRN2, MPIG6B, MPO, MPP1, MROH2B, MS4A1, MSH5, MSL1, MSN, MST1, MT1X, MTCL1, MTFR2, MTHFD1, MTMR8, MTO1, MTPN, MUC1, MUC4, MUC5AC, MUC5B, MUC7, MUCL1, MYCT1, MYH11, MYH15, MYH7, MYH9, MYL12A, MYL4, MYL6, MYL9, MYO10, MYO15A, MYO1C, MYO1G, MYO7A, MYO9A, N4BP1, NACA, NADK2, NAP1L4, NAPA, NBEAL2, NCCRP1, NCKAP1L, NCKAP5L, NCLN, NDST4, NDUFA12, NDUFV3, NEFH, NEFM, NEK11, NEXN, NFIB, NFX1, NHERF1, NHERF2, NID1, NIF3L1, NIN, NKIRAS1, NLRC5, NLRP13, NLRP9, NME1, NME9, NMRAL1, NNT, NOLC1, NOS2, NOTUM, NPHP3, NPM1, NPTN, NR1H3, NRAP, NRGN, NSF, NSFL1C, NT5E, NUCKS1, NXPH3, NYNRIN, OAF, OBI1, OBSCN, OCIAD1, ODAD2, OGDH, OIT3, OLFM4, OPTN, OR5M8, ORM1, ORM2, OSTN, OTC, OVCH2, OXSR1, P4HB, PA2G4, PACSIN2, PAICS, PARK7, PARVB, PBXIP1, PCBP1, PCCA, PCCB, PCDHGC5, PCK2, PCLO, PCMT1, PCOLCE, PCOLCE2, PCSK9, PCYOX1, PDCD10, PDCD6IP, PDE4D, PDGFC, PDHA1, PDHB, PDIA3, PDIA6, PDLIM1, PECAM1, PEX5, PF4, PFKL, PFKP, PFN1, PGAM1, PGD, PGK1, PGLYRP2, PGM1, PGM2, PHB1, PHF3, PHGDH, PHLDA1, PI16, PI3, PIAS4, PIBF1, PIEZO1, PIGR, PIMREG, PIP, PIP4K2A, PIP4K2B, PIP4K2C, PKLR, PKM, PKP1, PLA2G12B, PLA2G2A, PLA2G7, PLEC, PLEK, PLEKHG4B, PLEKHS1, PLG, PLIN3, PLP2, PLS3, PLSCR1, PLSCR4, PLTP, PLXDC2, PMEPA1, PNMA6A, PNP, PNPLA8, PODXL, POF1B, POLK, POLQ, POLR1B, PON1, PON3, POSTN, PPBP, PPFIA2, PPIA, PPIB, PPIF, PPL, PPP1CA, PPP2R1A, PPP2R5C, PRB2, PRCC, PRDX1, PRDX2, PRDX3, PRDX5, PRDX6, PRG4, PRH2, PRKACA, PRKAR1A, PRKCB, PRKCSH, PRKDC, PRMT8, PROC, PROM1, PROS1, PROZ, PRPS1, PRRC1, PRSS1, PRSS3, PRSS56, PSAP, PSAPL1, PSCA, PSG1, PSMA1, PSMA2, PSMA3, PSMA4, PSMA5, PSMA6, PSMA7, PSMB1, PSMB2, PSMB3, PSMB4, PSMB5, PSMB6, PSMB7, PSMB8, PSMC1, PSMC2, PSMC3, PSMC4, PSMC5, PSMC6, PSMD1, PSMD11, PSMD12, PSMD14, PSMD2, PSMD3, PSMD6, PSMD7, PSMD9, PSME1, PSME2, PSTPIP2, PTGDS, PTGS1, PTPN23, PTPN3, PTPN4, PTPN6, PTPRB, PTPRC, PTPRJ, PYCR3, PZP, QSOX1, RAB10, RAB11A, RAB11FIP5, RAB14, RAB1A, RAB1B, RAB25, RAB27A, RAB27B, RAB31, RAB32, RAB35, RAB5B, RAB5C, RAB6A, RAB7A, RAB8A, RAB8B, RABGEF1, RAC1, RAC2, RACK1, RAD18, RAD23A, RALB, RALBP1, RAN, RANBP3, RAP1A, RAP1B, RAP2B, RASA3, RASGEF1C, RASGRP2, RBBP6, RBM11, RBM6, RBMS1, RBP4, RDH11, RDX, REEP5, REG3A, RELN, RETN, REV3L, RFTN1, RFX3, RGS19, RHAG, RHOA, RHOF, RHOG, RIPOR2, RNASE11, RNASE4, RNASE7, RNF123, RNF213, RNF31, RNF40, RNH1, ROCK2, ROGDI, RP2, RPL11, RPL13, RPL14, RPL15, RPL18, RPL18A, RPL22, RPL23, RPL24, RPL26, RPL27A, RPL3, RPL30, RPL31, RPL32, RPL34, RPL4, RPL6, RPL7A, RPL8, RPLP2, RPN1, RPS11, RPS12, RPS18, RPS19, RPS2, RPS26, RPS3, RPS3A, RPS4X, RPS5, RPS6, RPS8, RPS9, RPSA, RRAGD, RRAS, RSU1, RTN1, RTN4, RUVBL1, RUVBL2, RYR3, S100A10, S100A11, S100A12, S100A14, S100A16, S100A2, S100A4, S100A6, S100A7, S100A8, S100A9, S100P, SAA1, SAA2, SAA4, SACM1L, SAMD9L, SAR1A, SBSN, SCAMP2, SCGB1D1, SCGB1D2, SCGB2A2, SCGB3A1, SCIN, SCLT1, SCUBE2, SEC22B, SEC61B, SELENBP1, SELENOP, SELL, SELP, SELPLG, SEMA4A, SEMA7A, SEMG2, SERPINA1, SERPINA10, SERPINA12, SERPINA3, SERPINA4, SERPINA5, SERPINA6, SERPINA7, SERPINB1, SERPINB12, SERPINB2, SERPINB3, SERPINB4, SERPINB5, SERPINB8, SERPINC1, SERPIND1, SERPINE1, SERPINF1, SERPINF2, SERPING1, SERPINI1, SF3B1, SFN, SFTPA1, SH3BGRL, SH3BGRL3, SH3BP4, SH3KBP1, SH3RF2, SHANK2, SHBG, SHMT2, SHPRH, SHROOM3, SIGLEC16, SIRPB1, SKAP2, SKP1, SLC14A1, SLC16A3, SLC25A18, SLC25A3, SLC25A5, SLC25A6, SLC29A1, SLC2A1, SLC2A3, SLC3A2, SLC40A1, SLC43A3, SLC44A1, SLC44A2, SLC4A1, SLC9A9, SLPI, SMC1B, SMIM1, SMOC1, SNAP23, SNAP29, SNCA, SOD1, SOD2, SORD, SPAG1, SPEN, SPINK5, SPN, SPP2, SPRR1B, SPRR2A, SPRR2D, SPRR2F, SPRR3, SPRR4, SPRR5, SPTA1, SPTAN1, SPTB, SPTBN2, SPTBN4, SQOR, SRGN, SRI, SRPRB, SRSF3, SSBP1, SSR4, ST13, ST6GAL1, STAB2, STAM, STARD9, STAT3, STEAP3, STIL, STIM1, STIP1, STK10, STK24, STK31, STMN2, STOM, STRAP, STX11, STX3, STX7, STXBP1, STXBP2, STYX, SULT2B1, SVEP1, SYCE1, SYNE1, SYNE2, SYTL4, TAC3, TACC2, TAGLN2, TALDO1, TBATA, TBC1D10B, TBC1D25, TBC1D8B, TBCEL, TBXAS1, TCF20, TCP1, TEC, TENT2, TEX14, TF, TFF3, TFG, TFIP11, TFRC, TGFB1, TGFBI, TGFBR1, TGIF2LX, TGM1, TGM2, TGM3, TGM5, THBS1, THBS4, TIGD4, TIMP2, TJP2, TKT, TLN1, TLR10, TMBIM1, TMC5, TMED2, TMED9, TMEM200B, TMEM201, TMEM212, TMF1, TMOD1, TMOD3, TMSB4X, TMX1, TNFRSF1A, TNNT3, TOP1MT, TOR4A, TPD52, TPI1, TPM1, TPM2, TPM3, TPM4, TPP2, TRAF3IP2, TRDMT1, TREML1, TRIM29, TRIM3, TRMT13, TRPM7, TSC22D3, TSG101, TSKU, TSPAN8, TTC7A, TTN, TTR, TUBA1A, TUBA8, TUBB, TUBB1, TUBB4B, TUBB6, TUFM, TULP1, TXN, TXNDC5, TYK2, TYRO3, UBA1, UBA52, UBAC1, UBE2NL, UBE2O, UBR4, UBTD1, UCN, UGGT1, UGP2, UMOD, UPF2, UQCRC1, UQCRC2, USP10, USP15, USP5, USP6NL, USP9X, UXS1, VAPB, VASP, VCAM1, VCAN, VCL, VCP, VDAC1, VDAC2, VDAC3, VILL, VIM, VMO1, VNN1, VPS28, VPS37B, VTN, VWA8, VWF, WASF2, WDR1, WDR77, WDR87, WEE2, WFDC12, WNK1, WNT5A, XK, XPNPEP2, XPO7, YES1, YKT6, YWHAB, YWHAE, YWHAG, YWHAH, YWHAQ, YWHAZ, ZC3H12C, ZC3HC1, ZDHHC13, ZG16B, ZGRF1, ZMYND11, ZMYND15, ZNF26, ZNF268, ZNF292, ZNF518A, ZNF521, ZNF598, ZNF638, ZNF775, ZSWIM9, ZWINT, ZYX

Column: elife-87369-supp6.xlsx-Sheet1-Unnamed_1
Genes (79): ABCC5, ADAMTSL2, ADH4, ALDH16A1, ANGPTL6, ANKAR, ANKRD11, APEH, BPGM, C2CD2L, CAVIN2, CCT2, CCT4, CCT5, CD34, CD36, CD55, CD59, CFP, CRB2, CTSA, CYFIP1, DESI1, DKC1, DMKN, EZR, FAM114A2, FCN2, FGL1, GGCT, GGH, GM2A, GP1BA, HRG, HSPA4, ITGA6, KIF16B, KRT20, LCN1, LDHB, LYZ, MBL2, MROH2B, MUC5AC, MYL12A, NAPA, NCKAP5L, NLRP13, OIT3, OTC, PLIN3, PODXL, PPIB, PROC, PSMA1, PSMB4, PSMD2, PTPRC, PTPRJ, RAP2B, RUVBL2, SCGB2A2, SCUBE2, SERPINA12, SH3BP4, SH3RF2, SLC2A3, SLPI, STX3, SYNE1, THBS1, TMEM200B, TSKU, TULP1, UBE2NL, YWHAG, YWHAH, ZGRF1, ZNF518A

Column: elife-87369-supp7.xlsx-Table_A-Supplementary_Table_7_Support_Vector_Machine_Prediction_of_16_individual_genes_in_Discovery_Test_and_Validation_Cohorts
Genes (16): ATP5PB, ATP5PD, CCT4, CTSA, DLD, GGH, KRT20, LASP1, PDCD6IP, PFKL, PSME1, RUVBL2, SCIN, SERPINA12, SLPI, WFDC12

Column: elife-87369-supp7.xlsx-Table_B-Supplementary_Table_7_Support_Vector_Machine_Prediction_of_16_individual_genes_in_Discovery_Test_and_Validation_Cohorts
Genes (7): ATP5PB, CCT4, DLD, KRT20, PDCD6IP, RUVBL2, SERPINA12

Column: elife-87369-supp8.xlsx-Sheet1-Supplementary_Table_8_List_of_25_cEV_proteins_that_met_the_eligibility_criteria_for_validation_studies
Genes (25): ARHGEF12, ATP5PB, ATP5PD, CAST, CCT4, COL12A1, CRB2, CTSA, DLD, GGH, KRT20, LASP1, MAPRE2, OAF, PDCD6IP, PDIA6, PFKL, PLSCR1, PSME1, RUVBL2, SCIN, SERPINA12, SLPI, STX7, WFDC12
